Paper: PMC8159845 (part 1 of 2)
Source: Rummagene, which extracts columns of genes from supplementary tables. Genes are given as human symbols even where the study used another organism, and not in the table's order.

Column: 12020_2020_2523_MOESM7_ESM.xlsx-diff_C_NC-Unnamed_1
Caption: individuals compared to patients with TA (Table S3), PTC (Table S4) and MPTC (Table **S5**)  Supplementary Table S5
Genes (1071): DYM, ITM2C, IGFBP2, TNIP2, FCN1, IL27RA, ARHGAP18, MX1, STIM1, VEPH1, TXNL4A, ITGB2, ST3GAL4, SLC10A3, TEX9, EHD2, CTSB, NDUFB6, CXCL8, GBP2, RAB21, GNB1, DOCK2, S100A10, TRA2A, TECPR2, OAS3, DLGAP4, ATP5MJ, DPP9, CAMTA2, CYB561A3, RIT1, ATG9A, SLC75A1, GSTA1, HSH2D, NTAN1, PTK2B, SEPTIN9, VKORC1L1, PRKCD, PRF1, SREBF2, CAPZA1, TRABD, SENP5, NMI, IFIT3, RNF168, DCUN1D1, SKA2, CPAMD8, DDAH2, ARAP1, PDIA4, BAG1, VMP1, EHD1, CIITA, EFNB1, MYO1G, FCGR3B, FARS2, KIFC3, ARID5A, TRNT1, HDAC5, PIM3, E2F1, HCFC1, ABHD4, PAK2, MAN2B1, SMYD2, CS, BORCS6, CRBN, WRNIP1, UNC13D, LIMS1, STARD7, PXN, LMNA, LGALS12, NT5C3A, SIVA1, PLD3, PLAUR, LGALS3, CHD2, GTF3C6, OAS2, BPGM, KCND3, ZNF580, FLOT2, ISCU, SCAND1, RAP2C, DMTN, TSLIG1, ZNF385D, SNN, SLC38A1, MAP4, PIGT, CORO1B, GAK, DGKZ, PI4KB, ANKRD9, WBP2, CHMP1A, DNM2, ARHGEF1, MOB2, SASH3, YTHDF3, VAMP2, TMEM129, PKIA, HHEX, DCLRE1A, PARP10, ADGRG1, SLC25A1, PITPNC1, ATG13, LILRA1, N4BP2L1, GRK6, TMEM160, PCED1B, CRYM, LDLRAP1, SEPTIN5, NFKBIZ, SF1, TBC1D13, PNPLA2, KLF10, H4C9, C19orf25, DUSP14, ACSS2, TMEM175, VPS26B, TMEM63A, GAPT, EMC3, GPR137B, LMTK1, ZNF385A, ZC3HAV1L, ABI3, LILRB1, MCRS1, FES, SH3BP2, GSS, MPEG1, DUSP2, OGDH, MYO1C, NHERF1, GALNT2, GYPC, SLC9A1, BAG6, CYBA, EIF5A, PPP1CC, KCTD18, ILF3, FKBP8, SHOC2, JUNB, PAXX, ACD, UNK, CSGALNACT2, MXD1, SGTA, SET, CSRNP1, TRIM8, CCDC18, MAP2K1, RTN2, COXFA4, DDB1, RHD, LIPH, PRKCSH, LILRB2, FAAP20, GGA1, PROSER1, YBX1, RAMP3, CSF1R, TPCN1, CREG1, SYMPK, SUSD1, HACD4, CASP6, PPP6R2, ZNF524, KIAA1586, DPP7, PLEKHO2, CEP162, CHRNA2, HGD, CRTAP, SND1, NIPBL, RASA3, ACTR3B, P2RY8, CDIP1, MAP4K4, AQP10, BIRC3, BARD1, TIMM8B, LY6E, ITGB7, KLHDC3, GRHL1, PIGK, IL1B, IMPDH1, GTF3C1, TAPBP, CD69, CPEB4, RBBP6, UCK1, TNRC6B, VPS37B, RNF126, ARRB2, AHCTF1, LSP1, H1-0, NSMCE3, TSEN34, AKAP9, PEPD, LRRC59, PRXL2B, AP1M1, ARPC5, CCDC85B, HEMGN, CASP4, SUSD3, DMTF1, GPR137, RBCK1, YIPF6, FCHO1, GDI1, MMP24OS, NPRL3, UBAP2, DDOST, MECP2, TBPL1, PPIB, SEPHS2, RNF40, DOK3, CHST12, LYL1, SOCS3, INAFM2, MFSD2B, SMG5, CHP1, ANKRD33B, PPM1M, TNFAIP3, MAML3, SYTL1, SEC13, THEM5, GRN, IFIT2, KCNE3, TCERG1, FYB1, AGBL5, SLC30A5, ZC3H13, FLII, MCM7, SPI1, ANXA11, PTP4A3, RC3H2, TAF10, SCN1B, PLCL1, GP9, TSEN54, EPOR, TSSC4, RNF19A, MAP2K3, SLC39A3, RNH1, SMARCB1, ABRACL, FAM81B, RAB1B, UBE2E3, CASC3, PAN3, H4C3, MNDA, ARRDC2, BAD, NABP1, POTEE, ACADVL, TBC1D15, PNMA1, TBC1D9B, KARS1, UQCR10, CAPN2, G0S2, MAN2C1, ATPAF1, MGAT1, SF3B4, AP1B1, SUMO1, AKAP17A, MAT2A, TOB1, USF2, SKP1, PFKL, TDP2, LIMD2, LAMP1, GUK1, TMC8, RAB2A, MYD88, ARHGAP27, MAGOHB, CARD16, CNOT9, CSTB, MYL9, BTG1, NEK7, CDC42SE2, UBE2D2, CSNK1D, MLF2, TRPC4AP, TMEM109, SURF1, ATP2A3, GUSB, C11orf21, PRKCH, C11orf24, FBXW5, POLR2B, ROCK2, NOTCH2, BCL7B, LASP1, PCTP, CXCR2, SLC25A11, CD247, PANK2, PTGER2, MARCKSL1, ST8SIA4, SHC1, ZDHHC12, RALGDS, MCRIP1, LMBR1, KCNAB2, PTPN12, CLEC1B, NRGN, UBE2H, TRIM56, BAZ2A, ABHD17A, MLEC, CEBPD, GSTM3, ALOX5, TYK2, INPP5D, CASP2, COMT, PDE2A, AHNAK, C12orf75, MAP1B, MRTFA, SAMHD1, ITM2A, TAL1, CTSH, ARHGAP45, RPS6KB2, PAFAH1B2, ATP6V1D, CST3, JUN, FGR, GNA15, TBC1D17, EIF2AK1, PLOD1, TSPO, TLK1, APOL2, TUBB4B, PLXNB2, PDGFC, H2AC6, TMEM183A, FOS, OGFR, PRCC, TMEM127, LYPLA2, NFATC1, FAM3A, IER2, ABTB1, NEMF, NXF1, P4HB, CA1, KDELR1, PRR7, FADS2, SAP18, CNN1, LGALS9, ATP5F1D, ARAF, RELA, TUG1, SCYL1, S1PR1, CRAT, FKBP1B, RASGRP2, GATA2, NCOA1, TNFRSF1B, MIER1, PUM2, ACAP1, REEP3, MAU2, NEXN, TSC22D4, TFE3, IQSEC1, HNRNPUL1, TRIM58, TIMM23, AGO2, NDEL1, TRAF7, ADA2, ANP32E, SF3A1, BANK1, MT-ND4L, PLCB2, RNPS1, RBM14, LILRA5, ODC1, SAR1A, ESYT1, PBX1, HM13, VEZF1, CMTM7, TYMP, PPP3CA, NADSYN1, GRB14, ATF7IP, RBMS1, BAZ1A, CTTN, MGAT5, PPP4C, GOLPH3, PTBP1, IL10RA, RAC2, MYADM, ARID4B, CDKN2D, ZER1, CSNK1G3, DCK, HMGB1, CTNNBIP1, ARMC3, STK40, NOP53, FHL3, CHST8, SNX20, C6orf62, PRNP, SFXN3, ASAP2, ABAT, PPFIA1, TMEM33, RNASET2, ENTPD6, ZDHHC2, PIP4K2A, MAPKAPK3, CDKN1A, DRAP1, ORAI1, LSR, PPP6R1, DGCR2, ARPC5L, STX10, MAD2L1BP, TBC1D25, SRRM2, PVALB, SLC9D1, HBD, THAP5, FRMD8, MT-ND1, ABCA3, ZFAND3, FRMD3, HSF1, YIPF5, IPO11, NT5M, STYX, NUCKS1, TADA3, TRAPPC9, PDK2, MAP2K2, RYR2, OR2W3, COTL1, FRMD4B, ADNP, STUB1, CMPK1, POLDIP2, CD4, CDV3, NDST1, RAP2B, CCNL2, ADAR, PKN1, ARLN, SNRNP70, USF3, IL1RN, RMND5A, MTCH1, SYNGR2, CDIPT, CEBPB, PLD4, TMEM158, EGFL7, C1orf198, IKBKG, MIDEAS, RC3H1, RILP, CYTH1, SPON2, CDC50A, CAPN1, MMD, CCL4L2, DNAAF11, KDM5A, PRMT1, SURF4, ANGPT1, EMD, THEMIS2, DCTN1, DENND1C, MATK, PIK3R5, ELF1, DHX30, BTN3A2, SH2B2, GGTA1, ANXA3, RB1, CIRSR, PLAAT1, NUCB2, MED16, MT-CO1, LTB, TNIP1, NUDT19, SPG21, CD3E, ATG16L2, MICAL1, IFIT1, PARP6, UBE2R2, RNF13, AKIRIN1, DOCK5, SNAP29, RBPMS2, COP1, UQCRHL, PPP3CC, SCFD2, BTBD1, OSBP2, KLHDC8B, C2orf68, CIAO1, SERPINI1, CPSF6, NOMO1, CASP3, ZAP70, THRB, ARHGAP17, RPA1, SUMF2, LENG8, TCIRG1, ARL15, ATP1A1, BBX, ADISSP, ZYX, TRIM13, ULK3, MTM1, HMGN1, NEK9, NME4, ATRX, RBL2, ARHGAP21, RAB11B, AKIRIN2, ARF5, PPIE, TSPYL4, AP2A1, CHD9, PLEKHF2, PSMD2, ACSS1, UBL4A, CDC42, TOMM22, PNRC1, USB1, TGFBR3, TAB2, ZDHHC3, MAP3K11, TMEM245, LRRC8D, RSF1, CLIC3, SLC25A43, RNF139, GAA, RAB32, FBXW11, BSG, TIPE1, APRT, GRINA, CDK17, CALR, ANKLE2, PCSK7, PEA15, ARPC1B, BCL2L1, ANKDD1B, POLR2A, NCF1, INTS11, IL17RA, DEDD2, MCUB, STRN4, TESC, SLAIN2, RAD23A, MARCHF2, BIN1, NLRP1, PIM1, PHB2, TUFM, DNAH12, APEH, FPGS, FOXJ2, MPST, SHARPIN, TMC6, USP1, SMARCA2, COPG1, STAU2, ADIPOR2, TOM1, FAM120AOS, CDK16, UNC119, SEC61A1, STON2, SAMD14, DNAJC3, EXOC7, THUMPD1, NPTN, PNPLA6, CYB5R3, GSK3B, TSPYL1, GNL1, SLC38A10, CDK19, ZNF688, RHOT2, TERF2IP, MAN1A2, TNPO3, CD300E, PPP6R3, PER1, MGAT4B, EAF1, RMND5B, RNF187, EVI2B, RSPH9, SLC20A1, AQR, ARHGAP4, KCNA3, SYNM, R3HDM4, SLC25A37, SEPTIN1, H3-3B, TXNDC12, FAM110A, FLAD1, TMUB1, RHBDD2, RAB5B, FAM120A, ARHGDIA, ADAM8, DDX39A, QRICH1, GIMAP4, DAAM1, RASSF3, RIN3, ATG4B, ZDHHC7, DIMT1, YBX3, SDF4, IL2RB, BROX, H1-2, ARPC4, GAMT, SIRAL1, MEF2D, TP53INP1, WBP1L, NIPA2, TTC38, DEF6, YAF2, SIN3B, OSTM1, CELF1, CYC1, CD151, NFKBIA, PRELID1, PIN1, PPDPF, MAN1A1, RNF10, GABPB1, CRLS1, MT-ATP8, IFI16, BRI3, ENTREP3, PPP1R18, WSB2, LCOR, EFHD2, ARSA, PML, R3HDM2, RALY, SHKBP1, ITPK1, MINK1, CNPPD1, WWP1, GRAMD1A, UBE2B, CXCL16, MBD4, GPSM3, H4C8, CMTM3, VASP, TCEAL8, CD6, RNF166, FBH1, EFCAB13, QPCT, TMEM60, TMEM154, HK3, TM7SF3, CCDC82, NCKIPSD, UBE2J1, SUN2, GOLGA2, CCDC69, EIF2S3, TKFC, PRAM1, RIC8A, ACAA1, PCDH9, ZFP36, EIF4B, SCGB1C1, MACROH2A1, PKM, NFATC3, TOP1, PPP2CA, TOM1L2, ELP6, NXF3, ZFAND5, UNC93B1, FGL2, SELPLG, ALDH2, WARS1, STX1A, VPS13A, PIP4P1, PPP1CB, MED15, PDLIM2, BCL10, XBP1, CDK6, ELAVL1, CDC37, TMEM248, UBE2D1, MVP, ITGB3, NAMPT, GLUD1, ROGDI, SP2, TOR1AIP2, HP1BP3, NFAM1, TBXA2R, PIK3R1, PPP1R15A, GNAQ, RGS19, RNF8, KLF3, UACA, SRSF6, STK25, TGFBI, JTB, MGRN1, PEAR1, KBTBD2, PNKD, CLTB, NFAT5, DNAJB14, RASSF5, PHYKPL, PIP5K1C, PIK3AP1, PEDS1, ACTN1, CDYL, LRRC8B, GSDMD, MYO1F, IRF7, PRMT2IP, BHLHE40, MLH3, SSNA1, TBL1XR1, SLC44A2, RBM42, RNF11, FLNA, CMTM2, GPS1, UBE2Q1, TREM1, PREB, CYBC1, CCNY, LRP10, CYFIP2, TGFB1, ZBED11, MLLT11, IDH2, SEC22B, RASAL3, LPAR5, CCND3, SRC, NFIB, ITGA2B, CD22, BCL2A1, MYCBP2, SCLT1, DUSP1, GNB2, ATP6V0A1, GAS2L1, GASK1A, TMEM59, RUBCN, RAB1A, NENF, CIRBP, HSPA9, TNNC2, HDAC3, GPAA1, IRF8, AQP9, PTPA, CPNE5, ZFP36L2, BCR, TMEM165, TRIR, GSR, DCTD, RHOG, SELL, BAK1, HGS, BPTF, PRKCA, PHACTR2, MAPKAP1, SPHK1, VPS51, CD36, VSIG2, FPR2, NKTR, YWHAH, RREB1, S1PR5, EAF2, GPATCH8, GGA2, CALM2, PCBP1, CCAR1, PDIA6, HPCAL1, METTL9, ALKBH5, MAF1, TAP1, HMG20B, NAA60, GMIP, SUPT5H, GIMAP7, RRAS, SRSF9, MED12L, STRN3, SLC66A2, TBC1D20, BEND2, SPOP, VWA8, STXBP2, ZNF672, GPR65, TBC1D10C, HMGA1, PLEKHJ1, NUCB1, TMEM71, MIIP, CNN2, DAPP1, IGSF6, TLE5, NR4A1, PYCR2, C5orf22, MAP4K2, SDCCAG8, SF3A2, RFLNB

Column: 12020_2020_2523_MOESM8_ESM.xlsx-Sheet1-Table_S6_Three_class-specific_gene_lists
Caption: using VENNY 2.1 (Fig. 3), and this resulted in three class-specific gene lists (Table **S6**)  Supplementary Table S6
Genes (777): CLEC1B, CD3G, MORF4L2, RC3H1, ZNF22, DUSP14, ISG15, PDE6D, MLH3, MAU2, RBMS1, AEBP2, MARCKSL1, ELOVL7, MLEC, SORL1, MAP4K2, SAMD9L, LST1, HGD, UBE2D1, VPS26B, S100A11, PRPSAP2, GP9, SMIM1, AQR, GZMA, VAT1, SCGB1C2, CNN1, CISD2, SP2, NASP, XPR1, LGALS3, ATF7IP, HDAC3, IFI6, KAT2B, TPCN1, CCNC, MX1, RBM14, MCM7, TOMM22, NOTCH2, BCL2L1, MX2, SMARCB1, PAK2, TMEM245, RPL36AL, PKM, RPA1, DLGAP4, MYC, JOSD2, DAAM1, CTSS, LY96, CPNE1, CXCL8, SH2D2A, DDX17, ANKRD55, TBC1D10C, CACUL1, LILRB1, MAGT1, EPB42, ARF6, S1PR1, CRBN, BSG, USP8, BCL11A, RB1CC1, YIPF6, CSNK1D, TTC38, PSMD2, PLXNB3, ARLN, RRAS, TMEM109, VAMP2, CSF1R, BAK1, PAXX, PXN, LTB, FFAR2, DMTF1, EGLN3, DYM, WBP2, ANXA3, DDX39A, DCTN3, BAG4, ZC3HAV1, BANK1, EAPP, RPA2, SF3A3, RB1, EHD2, ITGB2, STIM1, KLHDC3, C19orf25, SERINC5, S100A6, TRAPPC4, PTK2B, CXCL5, TERF2IP, RC3H2, RBBP6, SCFD2, PDK2, H2BC4, YAF2, LAMTOR4, MLLT11, KLF10, P4HB, EEF2, TSTD1, NT5C3A, TAPBP, UBE2E3, ITPR2, ZNF385A, PLEKHO2, TMEM160, PPP6R2, EXOC7, NDEL1, MED16, NOMO1, TRIM38, HHEX, DOCK2, MS4A6A, GPS1, COP1, SRI, DRAP1, CYB561A3, USP47, ATP6V0A1, REEP3, CYFIP2, CNPPD1, GBP1, DHX29, ADAM8, CYBC1, MAP4, NIBAN1, MYD88, P2RY8, ACD, TAF12, ADGRG1, OFD1, CORO1B, MED13, LGALS12, TRIM35, LSP1, CRTAP, CNOT8, CAPN2, NGLY1, HIPK2, CD2, TMCO1, SASH3, H2BC5, LMAN2, SNX27, FGR, TZMP1, PDIA6, PIM1, LRPAP1, PRKCH, C16orf54, PNPLA6, SELPLG, BOD1L1, PCED1B, MYCBP2, CLIC3, ISCU, GLRX, RMND5B, MYO1F, UNK, PLAAT1, NREP, STRN4, RNF40, MSL1, DDX1, RUBCN, C1orf162, H2AC6, ANGPT1, PNMA1, PHF20, MSRB1, YBX1, BAG6, RYR2, VEZF1, PLCB2, SELENBP1, CSTB, FLAD1, UBAP2, RBL2, MVP, MRTFA, TAP1, CHST12, PDIA4, SEM1, ABAT, ATP6V1B2, CEBPD, SRRM2, PSMB3, CTSB, GUSB, LPAR5, NEK9, HP1BP3, TUBB4B, CELF1, CRYM, KCTD18, NXF1, GGA1, DCTD, TOR1A, RNF10, VSIG2, FLII, ATG16L2, FCRLA, ARID4A, VPS13A, XYLT2, SELENOK, RAD23A, LIMD2, MACROH2A1, MGME1, MECP2, TP53INP1, SLC75A1, CTSH, MLF2, ANXA1, INTS11, CALR, PCSK7, CAMP, DPP9, DENND1C, GOLGB1, TECPR2, PPT1, PLEKHJ1, TOM1, TOM1L2, CSRNP1, ADAR, CHMP2B, DGCR2, H2AC8, RELA, PPM1N, PHB2, OAS3, CRISPLD2, PKN1, CPNE5, YTHDF3, MIIP, RHOG, CDIP1, HSH2D, CCNY, THRB, TTC1, IL6R, NABP1, CEBPB, ADA2, CD300E, LMTK1, ITM2A, ZDHHC12, POLDIP2, RNH1, PPP1R10, PHF1, OGDH, ADAM19, LYPLA2, TTC39C, STARD7, MIS18BP1, DDAH2, ATG13, NT5M, GTF3C6, STX1A, FAM20B, PLOD1, RPF1, ATP5F1D, CACYBP, CXCL16, SEC13, NCF1, NPRL3, VWA8, SLAIN2, ADH5, ATF6, ABHD4, PPM1M, NOSIP, FAM3A, PRMT1, ARHGAP15, OAS2, KCNE3, GRHL1, PLSCR1, VNN2, HMGB1, UBE2W, HECA, PSMB9, STK17B, NFATC3, SAMHD1, SOCS3, HGS, GLIPR1, COPS6, CNTRL, ALOX5AP, CYTH1, BRWD3, CAPG, TMEM165, APRT, TADA3, CSNK1G3, CLPTM1, ARID5B, TMEM183A, IL1B, CDYL, SUPT5H, JAML, NDUFC1, INTS6, LILRA5, CSNK2A2, LY6E, PIGK, EIF3E, SNX2, CD6, CYSTM1, SYF2, CCND3, CCR7, PLXNB2, VTA1, TXNL4A, BAD, PNRC1, PLAUR, MDM4, H1-0, CASP1, TMEM63A, MAPKAP1, FLOT2, AIP, RPS6KB2, SUMF2, CD3E, RASSF5, UCK1, ING3, KLHDC2, MARCHF2, CD53, PGGT1B, RAB2A, TBC1D9B, DUSP1, MAP2K2, NFIB, ANKLE2, DDB1, COPG1, TMC6, UBL4A, TAL1, DOK3, CPPED1, ELP6, CDKAL1, ECHDC1, WWP1, NDUFS4, ADA, S100A12, HMG20B, TRIP11, SMARCA2, CNN2, RAMP3, THEMIS2, SLC25A1, MCRIP1, TSEN54, ARAP1, DMTN, FES, NUCB1, GRAMD1A, EHD1, LILRB2, SGTA, ALOX5, ARL15, SHKBP1, ACSS1, NLK, WRNIP1, SLC10A3, CLEC4E, QRICH1, SCOC, BIN1, IL1RN, IL10RA, KLHDC8B, GSS, DUSP23, NOP10, RILP, MAP2K3, TNNC2, TGFBI, GCA, PRF1, SSNA1, TSSC4, SDHC, ATM, LCN2, ANKRD12, RHBDD2, TMEM175, PTGER2, PLEKHF2, ERGIC2, TPR, APEH, MAP4K1, TBC1D15, IDH2, MAT2A, THEM5, CDK6, HM13, STX10, ALDH2, PRXL2C, MPST, TSPYL4, RBM6, LAMTOR2, SUSD3, ATP1A1, FRMD3, RHOH, PBX1, KCNAB2, N4BP2L1, CDC50A, KLF7, DENND5A, ZNF688, SAMD9, SLC43A2, ABHD17A, AKIRIN2, VKORC1L1, PTP4A3, MGAT4B, TKFC, SBNO1, BLVRB, CPEB4, NFKBIA, MED28, TLE3, WARS1, LSR, STAT2, CIAO1, TXNDC11, SGSH, POLR2B, SERPINI1, HCFC1, ATG12, ATG4B, CPT1A, GGTA1, IL7R, USB1, SDHD, KIAA0513, PSMB6, MPEG1, ZBED11, SEC62, MTM1, BEND2, GPATCH8, PIGT, FLNA, PPP1R12A, C5orf22, IPO11, AP1G1, NLRP1, SH3BP2, SUGT1, ROCK2, SIVA1, PRCC, ABI3, LUC7L3, SFXN3, EDEM1, RALGDS, VEPH1, TCEAL8, PIK3AP1, ZAP70, JCHAIN, SCAP, ACTN1, KDELR1, TAF3, GTF3C1, TNPO3, AP5Z1, LSM7, HMGN1, SLC39A3, CCDC28B, ANKDD1B, MIA3, SERPINE1, CASP6, APOL6, FCN1, CDC37, SRA1, ESYT1, SKP1, RNF139, TMEM127, PSMD11, CARMIL1, MPZL3, MRFAP1L1, CPAMD8, CPSF6, PILRA, SNX20, COA3, TIMM23, STYX, CD22, LMNA, AP1M1, BORCS6, HNRNPA1L3, ARHGAP27, PI4KB, NDST1, FRMD4B, FAM120AOS, DEFA3, RIC8A, ELF1, LSM10, TMEM158, CD4, STXBP2, SPCS3, IL27RA, PHPT1, SLC25A11, CHMP2A, HNRNPH2, TXNDC17, AHNAK, ILF3, AFTPH, KARS1, GSTM3, EBP, SHC1, APP, HMGN2, GSDMD, OSER1, PROSER1, GRB14, LILRA1, INPP5D, ADISSP, RBCK1, KMT2A, CHD9, LGALS9, UQCRHL, MCRS1, RBM25, SCYL1, IGFBP2, GNL1, ITCH, RNPS1, PREB, POMP, SCAND1, CASC3, C2orf68, SURF4, TJP2, NADSYN1, BHLHE40, ACAP1, LIMS1, RNF19A, IQSEC1, PPIB, CLEC2B, MRFAP1, GRN, MGRN1, GMFG, ZNF672, CDC5L, COMT, ARAF, USP31, EPRS1, HTT, S1PR5, CIRBP, PEPD, EIF3A, OSTM1, BTN3A2, HNRNPL, HNRNPH1, CHMP1A, NEK4, S100A9, EIF5B, SPON2, RAC2, CD36, COQ10B, TSEN34, PPP1R15A, TUBA1A, PSME2, PIN1, GPBP1, PDZD8, IL17RA, GABPB1, ACSS2, ERH, FAM81B, KLF3, TUFM, DDOST, COMMD10, GNAI3, PPCS, MTIF3, CD247, PIM2, TIPE1, PEAR1, PRNP, GDI1, HSD17B11, CCNL2, CMTM7, PRMT2IP, SYNGR2, BAZ2A, SYTL1, MGAT1, NCKAP1, VPS26A, SLC20A1, SNRPN, TRIR, DEDD2, LTA4H, PPM1L, SND1, HSPA4, XIRP2, EXOSC8, HSPA9, HVCN1, SEPTIN9, ZDHHC3, PPP1CC, LASP1, TGFBR3, TBPL1, PLD3, S100A10, ZFAND5, PPP3R1, NAA60, CDKN1A, TBC1D13, MARCKS, PICALM, TMF1, CREB5, ACAA1, TSPO, LAT2, GAMT, DNAJC8, NFAM1, NDUFA8, NSL1, FAM204A, DCK, GNB1, ROGDI, FOS, ATRAID, CYP20A1, CSGALNACT2, S100A8

Column: 12020_2020_2523_MOESM8_ESM.xlsx-Sheet1-Unnamed_1
Caption: using VENNY 2.1 (Fig. 3), and this resulted in three class-specific gene lists (Table **S6**)  Supplementary Table S6
Genes (782): SELENBP1, RBM25, PTK2B, INTS11, TTC1, PKM, TMEM127, FLII, MAPKAP1, CIAO1, GRAMD1A, MDM4, PSMD2, ITCH, GRN, SYNGR2, LTA4H, PPM1M, HMGB1, WBP2, THEMIS2, PLOD1, PBX1, CHMP2A, CD3E, EAPP, NLK, CISD2, SDHD, SDHC, CDC50A, MGAT1, SMARCB1, GNB1, AFTPH, TBC1D10C, CXCL16, ITPR2, NLRP1, APP, CXCL5, TTC38, SHC1, AP1G1, STX10, RALGDS, LAMTOR4, PSMB6, CYB561A3, TMEM175, BAG6, DEFA3, GTF3C1, ATF6, NDEL1, KAT2B, IL1RN, BCL2L1, FAM3A, ILF3, MRFAP1, IPO11, SCAP, STX1A, SND1, DYM, LASP1, SASH3, MYC, ADAM19, USP8, CPSF6, COP1, TSPO, LILRA5, PPM1N, GMFG, NXF1, NASP, WRNIP1, HNRNPH1, TGFBI, GRHL1, HNRNPH2, RPS6KB2, CPNE1, NIBAN1, TRIM35, BLVRB, SH3BP2, BCL11A, MIIP, CTSH, TBC1D13, CNN1, KLHDC8B, DOCK2, COPS6, FCN1, MORF4L2, PNMA1, PHB2, RBMS1, CLPTM1, ATP1A1, CNN2, CHD9, GP9, CD6, ABI3, DRAP1, KLHDC3, JAML, BAD, SLC20A1, CMTM7, ACAA1, MAP2K3, SEPTIN9, CSRNP1, EIF3E, POLR2B, CARMIL1, FES, PLAAT1, S100A10, DGCR2, CDK6, FRMD3, CORO1B, LAMTOR2, PLXNB2, GLIPR1, TKFC, FGR, YIPF6, CALR, IL10RA, TOR1A, C5orf22, RNPS1, CLEC1B, SUSD3, IL17RA, MPEG1, INTS6, RILP, DEDD2, HVCN1, ZDHHC12, BOD1L1, PRKCH, ANKDD1B, HGS, NT5M, HP1BP3, RBL2, SORL1, CCNC, ELF1, CEBPD, PRPSAP2, COMT, TUFM, RB1CC1, MPST, RAMP3, CDIP1, S100A6, CAPN2, PTP4A3, TAP1, STAT2, TZMP1, TMEM183A, CYFIP2, CHST12, SBNO1, DCTD, SNX20, SCNM1, MACROH2A1, DCTN3, SNRPN, ZNF672, CPAMD8, ACD, ADAR, UQCRHL, PPP1R15A, ATG12, VPS26A, SLC25A1, SOCS3, MX1, AIP, P2RY8, APEH, APOL6, CSNK1D, SFXN3, MYCBP2, GOLGB1, GABPB1, CAPG, GGTA1, CRISPLD2, ABHD4, SMARCA2, PPP1CC, TERF2IP, PNPLA6, REEP3, BRWD3, ZC3HAV1, STXBP2, CELF1, HSH2D, RPSA2, DOK3, PDZD8, CPNE5, TAF12, AP5Z1, KDELR1, PKN1, TNNC2, CAMP, NDST1, NAA60, YBX1, EBP, BAK1, ITGB2, PCED1B, CYSTM1, PIGT, NDUFC1, EPRS1, SCAND1, ARHGAP15, DDX39A, SLC75A1, RHOG, DNAJC8, XIRP2, JCHAIN, PLEKHO2, DMTF1, DUSP1, ATG4B, MLF2, CSGALNACT2, PPP6R2, THEM5, INPP5D, PPIB, UCK1, LGALS3, COQ10B, NCOR2, LGALS12, ANKLE2, CD247, VEPH1, SLAIN2, STARD7, NDUFA8, RUBCN, ALOX5, SRRM2, LMNA, TAPBP, MSRB1, PEPD, KLF10, ALOX5AP, TUBB4B, PDIA4, ISCU, RHOH, NFATC3, MT-ND6, CRBN, OGDH, BSG, EXOC7, SLC10A3, RNF10, PRMT1, ARLN, NOP10, NREP, HNRNPA1L3, LSR, EGLN3, HMGN2, CPEB4, CD22, SRI, TAL1, SYF2, OSTM1, SNX2, AHNAK, IGFBP2, PAXX, ARID5B, CPT1A, MAP4K2, RBM14, SCYL1, AP1M1, CD3G, CDKN1A, LILRB1, TJP2, HSD17B11, IDH2, ELOVL7, C16orf54, CD4, SSNA1, MED28, ADH5, CCNY, VWA8, TECPR2, ANKRD55, RC3H1, CSF1R, TRAPPC4, UBL4A, ROCK2, NCKAP1, NPRL3, POMP, CNTRL, TPCN1, PDE6D, ING3, MX2, DDX17, PLEKHF2, PPP3R1, IL7R, PHF1, PHF20, VAT1, CHMP1A, DHX29, CD2, MIA3, APRT, PIM1, UBAP2, CLEC4E, FRMD4B, IL27RA, BANK1, IL6R, MGAT4B, GUSB, NSL1, PCSK7, SPCS3, ATP6V0A1, HECA, CTSB, RNH1, MYO1F, UBE2D1, CD300E, VAMP2, PLXNB3, CDC5L, FLAD1, TXNDC11, TBC1D9B, RAD23A, PIK3AP1, ARL15, HMGN1, QRICH1, GPS1, LCN2, S100A9, PPT1, CTSS, HIPK2, PRF1, SHKBP1, TMCO1, TOM1, TIMM23, LUC7L3, GSDMD, MCRS1, SLC39A3, ADISSP, VNN2, LSM7, RC3H2, H1-0, GBP1, ATG13, TADA3, USP47, NFKBIA, DCK, ECHDC1, C1orf162, GZMA, MLH3, ACTN1, HHEX, KLHDC2, DUSP14, TRIR, COA3, STIM1, PICALM, MLLT11, SURF4, CDYL, S1PR5, KCNAB2, TGFBR3, AEBP2, CRTAP, MAGT1, MGME1, CACUL1, CACYBP, AKIRIN2, NDUFS4, OAS2, CYP20A1, ZAP70, SYTL1, BHLHE40, NCF1, TRIM38, CCNL2, PIN1, ZNF688, ESYT1, HM13, SGTA, CD36, ANKRD12, PAK2, EPB42, LMTK1, AQR, MRFAP1L1, TMC6, MED16, SPON2, TRIP11, MCRIP1, CHMP2B, GNAI3, NEK9, NGLY1, GSTM3, GAMT, ITM2A, ZFAND5, MAP4K1, BEND2, MCM7, TTC39C, MECP2, CLEC2B, SAMD9L, MARCKS, EEF2, S100A8, STK17B, XPR1, MYD88, PLCB2, ZNF22, RBM6, TMEM245, C19orf25, COMMD10, KLF7, HSPA9, H2AC8, PPP1R12A, NOTCH2, TLE3, ANXA1, PI4KB, SF3A3, UBE2E3, ADGRG1, LY96, TBPL1, PSMB3, BAG4, RNF19A, LIMD2, GPATCH8, S100A11, ARHGAP27, P4HB, MAT2A, FLOT2, PNRC1, FOS, LST1, TSSC4, RPF1, NFAM1, TXNDC17, ATG16L2, CLIC3, DDB1, ERH, TSPYL4, DAAM1, ABHD17A, RNF139, OSER1, CASP1, ERGIC2, NUCB1, DLGAP4, HTT, MTIF3, CREB5, FAM81B, BORCS6, LAT2, STYX, TIPE1, TSEN34, TAF3, KCNE3, SMIM1, CASP6, TBC1D15, TMEM165, DENND5A, SAMD9, VTA1, VEZF1, PGGT1B, ARF6, RAB2A, OAS3, TOM1L2, ARAF, HCFC1, RYR2, DPP9, LPAR5, SLC25A11, FAM20B, MRTFA, SELPLG, IFI6, ZBED11, GRB14, TSTD1, ADAM8, PRCC, MARCKSL1, TMF1, TMEM160, CPPED1, PTGER2, ZDHHC3, SCGB1C2, LILRB2, RMND5B, PLSCR1, TOMM22, CIRBP, RPA1, YAF2, POLDIP2, LMAN2, EIF5B, FLNA, CYTH1, SCOC, NEK4, EIF3A, MAP4, UBE2W, KMT2A, CRYM, DDOST, PLAUR, N4BP2L1, OFD1, SP2, THRB, SELENOK, MVP, ABAT, ADA2, SCFD2, IL1B, COPG1, S100A12, MLEC, PRMT2IP, CSNK2A2, PDK2, LSM10, RBBP6, H2AC6, ROGDI, ARID4A, WWP1, SUPT5H, IQSEC1, SH2D2A, PPP1R10, GDI1, BTN3A2, RB1, PSME2, SERPINI1, VPS26B, CCND3, ANXA3, CCR7, DENND1C, CDC37, KIAA0513, CSTB, MED13, NOSIP, TCEAL8, LSP1, SAMHD1, ATM, ACSS2, ZNF385A, SEC62, CSNK1G3, SLC43A2, STRN4, TNPO3, RBCK1, KLF3, CYBC1, MT-ND4, FAM204A, PILRA, FFAR2, GTF3C6, ADA, TP53INP1, RHBDD2, HNRNPL, CXCL8, PXN, NABP1, HGD, SKP1, USB1, LY6E, YTHDF3, PSMD11, SERINC5, NADSYN1, RPL36AL, SUGT1, SERPINE1, S1PR1, ANGPT1, C2orf68, VSIG2, TUBA1A, VKORC1L1, EDEM1, ATP5F1D, SNX27, RPA2, MAP2K2, GPBP1, TXNL4A, HSPA4, MGRN1, LILRA1, RELA, ALDH2, CD53, MTM1, TPR, FAM120AOS, MT-ND5, CEBPB, PHPT1, ARAP1, SEM1, MS4A6A, ATP6V1B2, ATF7IP, PLD3, HMG20B, SEC13, EHD1, USP31, PEAR1, TSEN54, UNK, GCA, MIS18BP1, RRAS, RASSF5, RAC2, CASC3, SUMF2, DMTN, LIMS1, ACSS1, ACAP1, GSS, DUSP23, TMEM63A, FCRLA, WARS1, NOMO1, EXOSC8, RIC8A, LRPAP1, MPZL3, ATRAID, PROSER1, PPM1L, RNF40, LGALS9, NFIB, CNPPD1, GGA1, EHD2, LYPLA2, PIM2, BAZ2A, PREB, CNOT8, VPS13A, MAU2, TMEM158, ISG15, TMEM109, PPCS, H2BC5, PSMB9, HDAC3, KCTD18, NT5C3A, PRNP, PLEKHJ1, SIVA1, PRXL2C, SRA1, KARS1, SGSH, XYLT2, CCDC28B, GNL1, LTB, DDAH2, MSL1, ELP6, PIGK, MARCHF2, DDX1, BIN1, GLRX, CDKAL1, JOSD2, PDIA6

Column: 12020_2020_2523_MOESM6_ESM.xlsx-diff_B_NC-Table_S4_Genes_with_differential_transcript_levels_between_healthy_donor_platelets_and_platelets_of_patients_with_papillary_thyroid_cancer
Caption: in platelets of healthy individuals compared to patients with TA (Table S3), PTC (Table **S4**)  Supplementary Table S4
Genes (782): SDHD, CHD2, SUN2, SIN3B, NASP, PSME3IP1, SF3B4, RAB1B, GCA, RAB11B, SAMD14, IMPDH1, RBM25, TOP2B, SAR1A, SKA2, RAB32, MIDEAS, TBC1D25, VAT1, NMI, SIRAL1, CRAT, XBP1, ANKRD12, GNB2, ADAM19, NIPBL, BIRC3, CDKN2D, DPP7, RAB21, FAM120A, SEC61A1, INAFM2, CAPZA1, TNIP1, TDP2, UBE2B, ANXA11, CNOT8, PPP4C, PITPNC1, TM7SF3, ABCA3, MIA3, EEF2, ARID5B, GZMA, GUK1, ARMC3, AFTPH, SPCS3, STON2, NIBAN1, DGKZ, BRI3, RNF168, R3HDM2, PPM1L, FPR1, G0S2, MAP3K11, ZNF580, TMEM248, MAF1, PCBP1, GPR137B, PHACTR2, NUP214, TNFAIP3, ITM2C, RHOT2, HEMGN, SUSD1, HMGN2, GNAQ, EIF5B, ACADVL, XIRP2, CHMP2B, PRKCA, KCND3, CCDC12, FHL3, NRBF2, CNIH4, TRA2A, CACYBP, AP2A1, HSF1, CXCR2, TNFRSF1B, KLF7, FKBP1B, NUP50, ATG9A, PPP3CC, EFNB1, TRPC4AP, HVCN1, FOXJ2, PDGFC, FBXW11, SLC44A2, UBE2D2, LENG8, PRR7, SLC43A2, PPP1R10, LUC7L3, VMP1, C16orf54, ATP6V1D, C6orf62, SHOC2, DEF6, TRIM13, CST3, PPP6R1, DCUN1D1, PEDS1, NCKAP1, FBXW5, GPBP1, AKIRIN1, SLC38A10, RAB1A, SMYD2, MAN1A2, TAF10, H4C3, SEPTIN1, SPG21, SCLT1, SYMPK, ANXA1, RAP2B, RREB1, XYLT2, AKAP17A, AP5Z1, BAZ2B, BPGM, CD69, MAGT1, SDHC, SLC25A43, GSR, ADIPOR2, PIM3, CALM2, ITGB3, ARPC4, CDC123, DECR1, ECHDC1, PARP10, FADS2, SLC9A1, MIER1, IFIT3, CISD2, NFKBIZ, EGFL7, SAMD9, VPS29, CLEC2B, VPS26A, CEP63, PHYKPL, BAZ1A, SLC25A37, ARSA, ARHGAP4, IKBKG, IRF8, MEF2D, TTC1, ADNP, PDS5B, SLC66A2, RGS19, TMA7B, LTA4H, AGBL5, NOP53, PYCR2, OGFR, BPTF, TEX9, ITPR2, RHOH, TOP1, SBNO1, DDX1, KIAA1586, SUGT1, ANAPC13, ITGB7, CASP1, FPGS, CHST8, SNRNP70, CRLS1, E2F1, TLK1, UNC119, ARPC1B, FAM110A, PRKCD, FAM20B, PPP1R18, AHSP, VPS51, HACD4, CCL4L2, MAML3, PRELID1, KIFC3, CLTB, EPOR, SRSF6, CAMTA2, RB1CC1, ZNF524, EIF2S3, MYADM, SNN, SF3A2, HNRNPA1L3, CD3G, HDAC5, DNAJB14, H3-3B, TAF3, GGA2, GMIP, CCDC18, MED28, CYBA, ULK3, SELL, PEA15, GRINA, UACA, ZER1, NKTR, ARRDC2, CDC42, HMGA1, HECA, GPR137, LMBR1, CMTM2, SDF4, MAP4K1, NGLY1, UBE2Q1, TJP2, HNRNPUL1, ATP2A3, SEPTIN5, CASP2, NCF2, DCLRE1A, SNAP29, QPCT, P2RY13, BCL10, BAG1, RIN2, CPPED1, RALY, CCR7, C12orf75, USP1, PPP1CB, CS, PRDX2, USP47, RBM6, HNRNPH1, PLD4, MGAT5, KMT2A, TSC22D4, NLK, PPP2CA, OFD1, UBE2H, TXNDC12, BBX, XPR1, ST3GAL4, ARID4A, ST8SIA4, SLC30A5, FPR2, CCDC82, SLC9D1, TLE5, UQCRB, APOL2, CCDC85B, ARID5A, EPN1, PNKD, SPHK1, ARPC5L, DNM2, CTNNBIP1, GPR65, CXCL5, ARPC5, USP31, EIF4B, CYC1, CLEC2D, VTA1, RASA3, PPIE, PAFAH1B2, RNF11, GAA, PFKL, PML, CIRSR, CLPTM1, BAG4, SH2B2, TNIP2, IFI16, TUBA1A, PIP4K2A, MARCKS, STRN3, MGME1, NXF3, YWHAH, PHF1, FARS2, POLR2A, ZFP36, ARF5, DDX17, TBXA2R, SHARPIN, GSTA1, CASP3, EVI2B, UBE2J1, MED13, YIPF5, MAP2K1, FGL2, PCTP, NME4, MRFAP1, TZMP1, SPI1, MICAL1, MBD4, NFATC1, NIPA2, CDIPT, IL7R, STXBP3, SRC, EPB42, BTG1, TCERG1, RPF1, CYB5R3, MORF4L2, TMCO1, NEK4, LRP10, SRSF9, SURF1, ZFP36L2, CCAR1, YBX3, MAGOHB, ANKRD33B, PDLIM2, CCDC69, TNRC6B, CD2, SMG5, LDLRAP1, SEC22B, DNAH12, EMD, JOSD2, MPZL3, PIP4P1, PTPA, PRAM1, TLE3, RTN2, DENND5A, FFAR2, ZYX, SCOC, CMTM3, TUG1, SEPHS2, TMEM154, GATA2, MFSD2B, EAF2, CEP162, KCNA3, TRAPPC9, SERINC5, MX2, KAT2B, CIITA, JUNB, SORL1, CREG1, COMMD10, ARHGAP21, CASP4, TMEM33, IFIT1, RNF187, PPP6R3, H4C8, DTX3L, RSF1, GOLPH3, DIMT1, MAP4K4, PIK3R5, BOD1L1, EIF3E, PCDH9, RAP2C, CDC42SE2, SCAF11, TMEM71, TOR1AIP2, ARHGAP18, OR2W3, RNF8, JCHAIN, RASAL3, SUMO1, RASGRP2, MPHOSPH8, AKAP9, SCGB1C1, C11orf21, NUCKS1, NEK7, EDEM1, ARHGAP15, GLUD1, MOB2, ERGIC2, FKBP8, TMEM129, RIT1, CD53, LCOR, MAD2L1BP, ARHGDIA, TTC39C, NCOA1, EPRS1, PIP5K1C, TBC1D20, RDX, BROX, MATK, RNF126, DOCK5, PTPN12, TFE3, MYO1G, HNRNPH2, CD300A, EMC4, PANK2, SF3A1, MAPKAPK3, SERPINE1, LAMP1, TRIM8, MMP24OS, AP1B1, TESC, ATM, TBC1D17, PKIA, MTCH1, HK3, NEMF, OSBP2, ZFAND3, JUN, APOL6, UNC93B1, TMF1, MCUB, EFHD2, EXOSC8, ABTB1, ANKRD9, AQP10, KDM5A, HIPK2, NUDT19, ALKBH5, KLHDC2, IGSF6, STK40, IRF7, BCL11A, PER1, EFCAB13, SAMD9L, ATP6V1B2, GYPC, NPTN, STK25, PGGT1B, SREBF2, RNF13, PRPS2, RNASE6, TAB2, FAAP20, CSNK2A2, METTL9, TNFSF13B, GLIPR1, MAN2B1, IFIT2, PRPSAP2, TMC8, RNF166, TRAPPC3, PDE6D, GPSM3, TRIM56, PPFIA1, EAF1, RMND5A, PHF20, ADH5, AHCTF1, RBPMS2, IER2, SF3A3, MYO1C, LIPH, TCIRG1, TMEM59, R3HDM4, HPCAL1, ATRX, NSMCE3, DHX29, NFAT5, NTAN1, PARP6, ARHGEF1, USF3, THUMPD1, HSPA4, ITGA2B, SPOP, NCKIPSD, AQP9, C11orf24, MAP1B, RPA2, ATF6, GBP2, PLXNB3, PPDPF, CD151, NR4A1, WBP1L, NUCB2, NAMPT, TYK2, COTL1, EIF3A, ARRB2, SH2D2A, TXNDC11, SCN1B, CAPN1, USF2, MIS18BP1, SNRPN, H4C9, PTBP1, FCGR3B, GALNT2, ATPAF1, LYL1, MMD, WWC3, BARD1, MYL9, GPAA1, AGO2, PPP1R12A, LRPAP1, WSB2, VASP, UNC13D, TREM1, JAML, USP8, DNAJC3, CTTN, MED15, ZC3H13, SCAP, CA1, GSK3B, STK17B, POTEE, GNA15, ZC3HAV1L, C1orf198, GAK, BTBD1, MRFAP1L1, PIK3R1, KBTBD2, ANP32E, COQ10B, NREP, UBE2R2, RNF34, TYMP, PRKCSH, TRIP11, EIF2AK1, JTB, RGS2, ODC1, ETNK1, GBP1, TRAF7, CHRNA2, VNN2, THAP5, PAN3, PDE2A, CDK17, MDM4, ENTREP3, TRIM38, GRK6, FBH1, SELENOK, TNFSF10, ZC3HAV1, BCR, VPS37B, ITPK1, MAN2C1, LRRC8B, RAP1GDS1, PSMB4, CDV3, PUM2, NENF, PLSCR1, FNIP1, NDUFB6, RBM42, FAM204A, SNX27, SET, GOLGA2, ZDHHC2, CDK19, SGSH, CCNC, ZNF22, PRXL2B, GAS2L1, ERH, PPT1, CNTRL, EIF5A, TBL1XR1, RFLNB, FYB1, SENP5, BCL7B, GIMAP4, ZNF385D, STUB1, FCHO1, FRMD8, CHP1, ISG20, H2BC8, TPR, THRAP3, IL2RB, ZDHHC7, BCL2A1, SELENBP1, CDC5L, MNDA, RAB5B, GIMAP7, CNOT9, HTT, U2SURP, TRABD, CTSS, GAPT, PPP3CA, CREB5, ACTR3B, RNASET2, ARHGAP45, RIN3, ELAVL1, DHX30, ABRACL, DUSP2, PRXL2C, MAN1A1, ARID4B, SPCS2, PSMA4, TSPYL1, FCRLA, PNPLA2, OASL, ADA, RASSF3, MYC, MXD1, STAU2, LAT2, SEC62, ASAP2, CDK16, PICALM, TOR1A, TOB1, DAPP1, GOLGB1, SF1, SDCCAG8, SYF2, SNX2, MINK1, BRWD3, IL6R, MSL1, HBD, TGFB1, LRRC59, AEBP2, SAP18, SYNM, ENTPD6, DCTN1, PLCL1, LARP1, NHERF1, TMUB1, NSL1, ARHGAP17, NRGN, TRIM58, HSD17B11
